Paper: PMC9886283 (part 61 of 238)
Gene lists read by software from the paper's tables and supplementary files (Rummagene). Names were converted to human gene symbols, whatever the organism studied; row order is not kept.

Column: Table1.XLSX-target_module_up_symbol-Unnamed_236
Caption: Click here for additional data file
Genes (2343): AAAS AAK1 AASDHPPT AASS ABAT ABCA8 ABCB4 ABCB6 ABCC5 ABCC6 ABCD1 ABCE1 ABCG2 ABHD4 ABHD6 ABL1 ABR ACAA1 ACACA ACBD3 ACHE ACLY ACOT11 ACSL3 ACTB ACTR10 ACTR1B ACTR3B ACTR6 ACTR8 ACVR1B ACVR2A ACVRL1 ACYP1 ACYP2 ADAM11 ADAMTS2 ADAMTS6 ADAMTSL2 ADAMTSL4 ADAP1 ADAT1 ADCY9 ADD1 ADGRB2 ADGRE5 ADGRG1 ADGRG6 ADGRL2 ADGRL3 ADGRL4 ADORA2B ADORA3 ADTRP AFDN AFF4 AFG3L2 AGA AGAP2 AGK AGL AGPAT4 AGPS AGR2 AHCY AHCYL1 AHI1 AHNAK2 AIMP1 AIMP2 AIRIM AKAP8L AKR1B1 AKT1 ALDH3B1 ALDOB ALDOC ALOX5AP ALOXE3 AMD1 AMDHD2 AMT ANAPC1 ANAPC13 ANAPC15 ANAPC5 ANK1 ANKEF1 ANKFY1 ANKMY1 ANKRD2 ANKRD26 ANKRD28 ANKRD36 ANKS1A ANO1 ANO10 ANO3 ANP32B ANTKMT ANTXR1 ANXA6 AOX1 AP1G1 AP1M2 AP2B1 AP3B2 AP3D1 AP3S1 AP5Z1 APBA2 APBB2 APC APOBR APOL2 APOO APP APPBP2 AQP7 AR ARFGEF1 ARFIP2 ARHGEF11 ARHGEF3 ARHGEF7 ARID1A ARID4B ARID5B ARL1 ARL6IP5 ARMCX4 ARPC1B ARPC5 ARSD ASB13 ASCC3 ASF1A ASH2L ASIC3 ASPHD1 ASPM ASPN ATAD2 ATAD2B ATAD3A ATAT1 ATF2 ATF3 ATF4 ATF6B ATG4A ATIC ATP13A1 ATP13A3 ATP1B2 ATP1B3 ATP2B3 ATP5F1D ATP5IF1 ATP5MC1 ATP5MC2 ATP5MC3 ATP5MJ ATP6V0A2 ATP6V0B ATP6V1D ATP6V1H ATP7A ATP7B ATP9A ATPAF2 ATR ATRAID ATRN AVPR1A AXIN1 B3GALT2 B3GALT4 B3GNT3 B4GAT1 BACE2 BAK1 BATF3 BAX BBS4 BBS7 BBS9 BCL11A BCL2 BCL2L11 BCL2L13 BCL2L14 BCL6 BCL7B BDH1 BEST1 BHLHE41 BICRAL BIN2 BIRC2 BIRC3 BIRC5 BLCAP BLK BLMH BLTP1 BLTP2 BLTP3B BMP2 BMP4 BMPR2 BNIP3 BNIP3L BRAP BRD8 BRPF1 BRSK2 BSN BTBD8 BTD BTG3 BTN2A1 BTN3A2 BUB1 BUB1B BUB3 BUD23 BUD31 BZW1 BZW2 C11orf24 C14orf93 C19orf53 C1QTNF1 C1R C1S C1orf174 C1orf21 C2CD2 C2CD5 C5 C6orf47 CA12 CA14 CACFD1 CACNA1C CACNG2 CADM4 CALCOCO1 CALD1 CALM3 CALR CALU CALY CAMK2B CAMSAP2 CAMTA2 CAND2 CAP1 CAPN11 CAPZA2 CARMIL1 CASD1 CASK CASP10 CASP2 CAVIN2 CBFA2T3 CBFB CBL CBLC CBLL1 CBS CBX1 CBX5 CBX7 CBX8 CCDC134 CCDC186 CCDC22 CCDC28A CCDC47 CCDC59 CCDC6 CCDC69 CCDC90B CCL11 CCL18 CCL19 CCL2 CCNA1 CCND1 CCND3 CCNF CCNG2 CCP110 CCPG1 CCR4 CCR5 CCR7 CCRL2 CCSER2 CCT3 CD151 CD180 CD1D CD200 CD300A CD300C CD320 CD33 CD3D CD40 CD59 CD68 CD74 CD86 CDADC1 CDC25A CDC34 CDC42BPA CDC7 CDCA3 CDCA4 CDH10 CDH15 CDH22 CDH8 CDIP1 CDK1 CDK2 CDK20 CDK2AP1 CDK3 CDK5RAP3 CDK6 CDK7 CDKL3 CDKN1B CDKN3 CDT1 CEBPA CEBPD CEBPG CEBPZ CEMIP2 CENPA CENPE CENPI CENPQ CEP104 CEP170 CEP68 CERK CERS4 CES1 CETN3 CFAP20 CFAP46 CFP CGRRF1 CHAC1 CHAD CHD9 CHEK1 CHEK2 CHI3L1 CHKB CHM CHORDC1 CHP1 CHPF2 CHST1 CHST2 CHSY1 CIAO3 CIRBP CIRSR CKS2 CLBA1 CLCA4 CLCN7 CLDN3 CLDND1 CLEC10A CLEC5A CLIP1 CLIP3 CLK3 CLPB CLPX CMC2 CNGA1 CNKSR2 CNNM2 CNOT7 CNPY2 CNPY3 CNR2 COA1 COA7 COBL COG4 COL18A1 COL21A1 COL5A1 COMMD4 COPB1 COPB2 COPS2 COPS4 COPZ2 COQ10B COQ9 CORO1B CORO1C CORO2A CORO2B CORT COX11 COX15 CPA3 CPPED1 CPSF7 CPTP CPVL CR2 CRBN CREB1 CREBZF CREG1 CRELD1 CRELD2 CRHR1 CRIP1 CRISP2 CRISP3 CRMP1 CROCC CRYM CRYZL1 CSDC2 CSE1L CSF1 CSF3 CSGALNACT1 CSRNP3 CST3 CSTA CTDP1 CTDSP1 CTIF CTNNAL1 CTNS CTPS1 CTR9 CTSB CTSC CTSD CTSE CTSG CTSL CTSV CUL2 CUL9 CWC25 CXCL1 CYB5R1 CYB5R3 CYBRD1 CYCS CYFIP2 CYP2D6 CYP3A5 CYP4F11 CYP51A1 CYTH1 CYTH3 DAD1 DAGLA DAPP1 DARS1 DAXX DAZAP1 DBF4 DBN1 DCAF17 DCHS1 DCLK2 DCN DCP1A DCTN3 DCTN6 DDAH2 DDIT3 DDR1 DDR2 DDX10 DDX18 DDX31 DDX39A DDX41 DDX42 DDX46 DDX49 DDX5 DDX52 DDX54 DDX56 DECR1 DENND1A DENND1B DENND2D DEPDC5 DERL2 DFFB DGAT1 DGCR8 DGKQ DGKZ DHDDS DHFR DHPS DHRS11 DHRS7B DHX15 DHX29 DHX35 DIO1 DIPK2B DIRAS3 DKK3 DLD DLG3 DLGAP5 DLK2 DLX5 DNAAF1 DNAAF5 DNAH6 DNAI4 DNAJA2 DNAJB1 DNAJB2 DNAJB9 DNAJC11 DNAJC15 DNAJC17 DNAJC28 DNAJC3 DNASE1L1 DNASE2 DNPEP DNTTIP2 DOC2A DOCK2 DOCK3 DOK2 DOK4 DOLK DONSON DOP1A DPEP2 DPF3 DPH2 DPP3 DPP4 DPY19L4 DPYSL4 DRC3 DSC1 DSC3 DSG2 DTNB DUS1L DUS4L DUSP10 DUSP12 DUSP14 DUSP22 DUSP8 DYNC2H1 DYRK1B DYRK3 DYRK4 E2F2 E2F5 EAPP EBNA1BP2 ECD ECHS1 ECI2 ECPAS ECT2 EDEM1 EDIL3 EED EEF1A1 EEF1D EFCAB11 EFHD2 EGF EGR1 EHD1 EHMT2 EIF3D EIF3J EIF3K EIF4A3 EIF4B EIF4EBP1 EIF4EBP2 EIF4G3 EIF5A ELAVL1 ELAVL4 ELOVL1 ELOVL6 EMCN EMD EMSY ENC1 ENDOU ENO1 ENOSF1 ENTPD6 ENTR1 ENTREP2 ENTREP3 EPAS1 EPB41L2 EPHA4 EPHB1 EPN3 EPRS1 ERAP2 ERBB4 ERCC5 ERF ERG28 ERGIC3 ERLIN1 ERO1A ESRP1 ESRRG ETFA ETNK2 ETS1 ETV1 ETV3 EVL EXO1 EXOC7 EXOSC4 EXOSC8 EXOSC9 EYA3 EZH1 EZH2 FAF1 FAIM FAIM2 FAM111A FAM120A FAM162A FAM171A1 FAM174C FAM184A FAM216A FAM3A FAM50A FAM53C FAS FASN FASTKD5 FAT1 FBLN1 FBLN5 FBRS FBXL15 FBXL18 FBXO11 FBXO21 FBXO28 FBXO3 FBXO38 FBXO40 FBXO9 FBXW7 FCHO1 FCRL2 FDFT1 FDX1 FDXR FEN1 FEZ2 FFAR3 FGD6 FGF13 FGF14 FGF5 FGF7 FGL2 FGR FH FHIP2B FHL2 FHOD3 FIS1 FKBP14 FKBP3 FKBP9 FKRP FLOT1 FLT1 FLVCR2 FMO4 FNDC3B FOS FOXA2 FOXC2 FOXF1 FOXJ3 FOXL2 FOXM1 FOXN1 FOXN3 FOXO3 FOXO4 FOXRED2 FPR2 FRMPD4 FRS2 FRY FUS FUT1 FUT8 FYCO1 FZD10 FZD5 FZD7 G0S2 GAA GAB1 GABARAPL1 GABBR2 GABRA4 GABRG2 GABRP GADD45A GAGE1 GAK GALNT1 GALNT10 GAN GAR1 GAS1 GASK1B GATA2 GATA3 GBX2 GCK GCLC GCLM GDAP1L1 GDF11 GDI1 GDPD5 GEMIN2 GFOD1 GFPT1 GID8 GINS1 GJC1 GLB1 GLDC GLI2 GLRX GLS GLT8D1 GLT8D2 GMDS GMEB2 GNA11 GNA15 GNAI3 GNB2 GNB5 GNG10 GNG12 GNG13 GNL3L GNPDA1 GNPTAB GOLGA1 GOLGA5 GOLGB1 GOLM1 GPAA1 GPATCH1 GPATCH8 GPER1 GPKOW GPLD1 GPNMB GPR137 GPR157 GPR161 GPR162 GPR19 GPR22 GPR63 GPR65 GPRASP3 GPRC5B GPX2 GRAMD4 GRAP GRB10 GREB1 GREB1L GRIK4 GRK2 GRK4 GRK6 GRM3 GRM5 GRSF1 GRTP1 GSDMB GSPT1 GSS GSTA4 GSTM3 GTF2F1 GTF2H4 GTPBP2 GTPBP4 GTPBP8 GYS1 H2BC11 H2BC12 H2BC21 H2BC5 H2BC9 H6PD HACD1 HACD2 HACD3 HAPLN2 HAX1 HBB HBP1 HBQ1 HCFC1R1 HCN2 HDAC1 HDAC2 HDAC6 HECA HERC6 HERPUD1 HFE HHAT HIBCH HIF3A HIGD1A HIPK2 HK1 HLA-C HLA-DMA HLA-DPA1 HLA-DRA HLTF HLX HMG20B HMGA2 HMGB1 HMGCR HMGN1 HMGN4 HMOX1 HNRNPA2B1 HNRNPC HNRNPD HNRNPF HNRNPR HOMER1 HOXA10 HOXA11 HOXA6 HOXB7 HOXC11 HOXC13 HOXC6 HOXC8 HP HP1BP3 HPCA HPR HPS1 HRAS HRH1 HRH3 HS2ST1 HS6ST1 HSD17B10 HSPA13 HSPA5 HSPA6 HSPA9 HSPB3 HSPBAP1 HSPBP1 HSPD1 HSPE1 HTATSF1 HTR2B HTRA1 HTRA2 HYOU1 IARS2 ICAM1 ICAM3 ICAM5 ICE2 ICMT IDE IDI1 IDO1 IDUA IER3 IFFO1 IFI35 IFIH1 IFIT1 IFNAR1 IFT74 IGF2BP3 IGF2R IGFBP4 IGHMBP2 IKBKB IKBKE IKZF1 IKZF3 IKZF5 IL13RA1 IL15RA IL18RAP IL1A IL1B ILF3 ILRUN IMP3 IMPA2 IMPDH2 INAVA ING1 ING4 INHBB INKA2 INPP1 INPP4B INPP5D INPP5F INPP5J INSM1 INTS14 INTS15 INTS3 INTS6 IPO7 IPO9 IQCE IQSEC3 IRAK1 IRAK3 IRAK4 IRF2BP1 IRF7 IRF9 ISCU ISYNA1 ITGA10 ITGA2 ITGAL ITGAX ITGB1BP1 ITGB3BP ITGB5 ITIH3 ITPKC ITSN2 JADE1 JADE2 JCAD JHY JMJD6 JPT1 JRKL JTB KANSL2 KARS1 KATNIP KCNA1 KCNAB3 KCNC1 KCNIP2 KCNJ10 KCNJ2 KCNK1 KCNK10 KCNMA1 KCNMB2 KCNN2 KCTD13 KCTD15 KCTD17 KCTD3 KCTD5 KDELR1 KDELR2 KDELR3 KDM4D KDM5A KDM5B KDM5C KDM6B KEAP1 KERA KHDRBS2 KHK KIAA0040 KIAA0232 KIAA0319 KIAA0513 KIAA0753 KIAA0930 KIF14 KIF15 KIF18A KIF23 KIF2A KIF2C KIF3C KIT KLC1 KLF13 KLF9 KLHDC8A KLHL21 KLHL22 KLHL23 KLHL24 KLHL36 KLHL9 KLK7 KMO KNOP1 KPNA5 KRABD4 KRT2 KRT32 LAGE3 LAMA3 LAMA4 LAMC2 LARP7 LASP1 LBR LCN2 LEMD3 LETMD1 LIAS LIG1 LIG3 LILRB5 LIMD2 LIMK1 LIMS1 LIMS2 LIN7B LIPA LITAF LLGL1 LLGL2 LMAN2L LMNA LMNB2 LMOD1 LMTK1 LMTK2 LPAR1 LPL LPP LPXN LRIF1 LRIG2 LRP10 LRP12 LRP8 LRRC1 LRRC20 LRRC47 LRRFIP2 LRRK1 LSM3 LSM4 LSM6 LSM7 LSR LTB LTBP2 LTBP3 LTBP4 LTF LY6G6C LY86 LY96 LYN LYPLA2 LZTS1 M6PR MACIR MACO1 MACROH2A1 MAD2L1 MAD2L1BP MADCAM1 MAFF MAGEH1 MAGEL2 MAK16 MAL MALT1 MAN1A2 MAN2B1 MAN2B2 MANBA MANEA MAP2K3 MAP2K5 MAP3K11 MAP3K13 MAP3K4 MAP4K2 MAP4K3 MAP4K5 MAP7 MAPK1IP1L MAPK6 MAPK8IP2 MAST3 MATK MAU2 MBNL1 MBNL2 MBTD1 MBTPS1 MC4R MCF2 MCM5 MCOLN1 MCTS1 ME2 MEAK7 MED12 MED23 MEF2C MEGF6 MELK METTL16 METTL17 METTL22 METTL2B MEX3D MFHAS1 MGAT3 MGAT4B MICAL3 MICALL1 MICALL2 MID2 MIEF1 MIER2 MINDY1 MINDY2 MIS18A MKRN1 MLF1 MLLT10 MLLT11 MLX MMADHC MMP1 MMP15 MMP28 MN1 MOAP1 MOB3B MOCS1 MOCS3 MOK MORC4 MPHOSPH9 MPPED1 MPZL1 MPZL2 MRFAP1L1 MRGBP MRM1 MRM2 MRPL12 MRPL17 MRPL20 MRPL23 MRPL3 MRPL33 MRPL35 MRPL42 MRPL58 MRPS11 MRPS30 MRPS35 MRPS7 MSH6 MSMO1 MSRA MTCH2 MTCL1 MTF2 MTG1 MTHFD2 MTIF2 MTMR3 MTNAP1 MTOR MTRF1 MTSS2 MUTYH MVP MYBBP1A MYBL1 MYBL2 MYBPH MYC MYCBP MYCBP2 MYDGF MYH7B MYL12B MYLK MYO10 MYO7A MYOZ1 NAA35 NAA40 NAA50 NAAA NAB2 NABP1 NACA NALF2 NANS NAV2 NCAM1 NCAPD3 NCAPG2 NCAPH NCDN NCF2 NCOA1 NCOA3 NCR3 NDEL1 NDP NDST3 NDUFA5 NDUFAF3 NDUFB1 NDUFB11 NDUFB5 NDUFC1 NDUFS4 NECAP2 NECTIN1 NECTIN3 NEDD4L NEIL1 NEK3 NEK4 NELFA NET1 NEU3 NEUROD2 NFATC2IP NFATC3 NFATC4 NFE2L3 NFIC NFKB1 NFKB2 NFKBIA NFKBIE NFYA NGDN NGLY1 NGRN NHERF2 NHLH1 NHP2 NIN NINJ1 NIPAL3 NIPSNAP3B NIT1 NKAIN1 NLRP3 NLRX1 NME7 NMT1 NNMT NOCT NOP10 NOP16 NOP53 NOTCH1 NOTCH4 NOVA2 NPC1 NPC2 NPDC1 NPM3 NPR3 NPY NQO1 NR1H2 NR2C1 NR2F2 NR6A1 NRAS NRBP1 NRP2 NRSN2 NRXN2 NRXN3 NSUN3 NT5E NT5M NTAN1 NTF3 NUBP2 NUBPL NUCB2 NUDCD3 NUDT13 NUFIP1 NUMA1 NUP188 NUP62 NUP93 NVL NXF1 NXPH4 NXT1 OAS2 OAT OAZ1 OBI1 OCEL1 ODF2 ODR4 OFD1 OGA OGG1 OLFM1 OLFML3 OMG OPN3 OR12D3 ORAI2 OSBP2 OSBPL2 OSER1 OSGIN1 OSTM1 OXA1L P2RX4 P3H2 P4HA2 PACSIN3 PAFAH1B1 PAFAH2 PAICS PAK4 PANK3 PANK4 PAPPA PARL PARM1 PARP2 PARP4 PARP8 PARVA PATJ PATZ1 PAX8 PBXIP1 PCBP4 PCDH7 PCGF2 PCGF3 PCK2 PCLAF PCNP PCNX1 PCTP PCYOX1L PDCD2 PDCD5 PDCD6IP PDE5A PDE7B PDE8B PDGFA PDGFRB PDIA4 PDIA5 PDK2 PDLIM2 PDXK PDZK1IP1 PEBP1 PECR PEX1 PEX11A PEX3 PEX5 PEX7 PFDN2 PFDN6 PFKFB2 PFKL PFKM PFKP PFN2 PGAP1 PGAP3 PGBD5 PGGHG PGM1 PGP PGS1 PHC2 PHF1 PHF20L1 PHF7 PHGDH PHKA1 PHKB PHKG1 PHKG2 PHLDA2 PHYH PI3 PI4K2A PI4KB PIAS1 PIAS4 PIBF1 PID1 PIEZO2 PIGB PIGG PIGH PIGP PIGV PIGZ PIK3CA PIK3CD PIK3R3 PIK3R4 PILRA PINK1 PIP4K2B PITPNM1 PITRM1 PKD2 PKN1 PKP2 PLA1A PLA2G15 PLA2G4C PLAAT4 PLAGL1 PLAUR PLCB3 PLCL2 PLD3 PLEKHB2 PLEKHG3 PLEKHJ1 PLGRKT PLK1 PLOD3 PLP1 PLPPR4 PLS1 PLSCR3 PLXNA1 PLXNA3 PLXNB1 PLXNB3 PMEPA1 PML PMPCB PMS1 PNKP PNRC1 PODXL2 POLA2 POLD2 POLD4 POLE2 POLL POLR1C POLR1E POLR2D POLR2F POLR2G POM121 POMT1 POP1 POP4 POP5 POSTN POU3F2 PPA2 PPARA PPARD PPARG PPIC PPIF PPM1G PPP1CA PPP1CC PPP1R11 PPP1R12B PPP1R13B PPP1R14B PPP1R16B PPP1R2 PPP1R37 PPP1R3A PPP2R2A PPP3CA PPP3CB PPWD1 PRAF2 PRAMEF10 PRCP PRDM13 PRDM5 PRDX2 PRELID3A PRKAA1 PRKAB1 PRKAB2 PRKAG2 PRKAR1B PRKAR2A PRKCG PRKCH PRKCI PRKCQ PRKRIP1 PRKX PRLR PRMT1 PRMT5 PROS1 PROZ PRPF38B PRPF4 PRPS1 PRPS2 PRR5L PRUNE1 PSAP PSAT1 PSEN2 PSMA3 PSMB1 PSMB2 PSMB3 PSMD10 PSMD12 PSME2 PSME3 PSME3IP1 PSMF1 PSMG2 PSPH PTBP1 PTBP2 PTCD2 PTCH2 PTER PTGDS PTGES2 PTGIR PTK2B PTK6 PTPA PTPN1 PTPN12 PTPN22 PTPN9 PTPRB PTPRG PTPRH PTPRO PTPRZ1 PTS PTTG1 PUM3 PUS1 PXMP2 PXN QTRT2 R3HDM4 RAB11FIP2 RAB17 RAB21 RAB27A RAB29 RAB31 RAB3GAP1 RAB40C RAB4A RAB4B RAB5A RAB8B RABGAP1L RABGGTA RACGAP1 RAD21 RAD51AP1 RAD9A RADX RALB RALGAPB RALGPS1 RAMP2 RANBP3 RANBP6 RAP1A RAP1GAP RAP2B RAPGEF3 RAPGEF4 RAPGEFL1 RAPSN RARG RARRES1 RASA1 RASA2 RASGRP3 RB1CC1 RBBP6 RBKS RBM22 RBM25 RBM41 RBM5 RBM6 RCC1L RCN1 RCN2 RDH14 RECQL5 REEP4 REL RELB RER1 RERGL REXO2 RFC3 RFC5 RFK RFNG RFPL2 RFTN1 RFX2 RFX3 RFX5 RGP1 RGS16 RGS3 RHEB RHOBTB2 RIN2 RING1 RIOK2 RIPOR1 RITA1 RLF RLIG1 RLN2 RMC1 RNASEH1 RNF10 RNF123 RNF138 RNF14 RNF146 RNF2 RNF25 RNF39 RNFT2 RNGTT RNH1 RNMT RNPEP RNPS1 ROBO1 ROBO4 ROGDI ROM1 RP2 RPA1 RPA2 RPAP3 RPF1 RPH3AL RPL10 RPL11 RPL13 RPL14 RPL26 RPL26L1 RPL27 RPL31 RPL34 RPL36 RPL37 RPL39L RPL6 RPL7A RPP30 RPRD2 RPS15A RPS21 RPS25 RPS27 RPS3 RPS6KA1 RPS6KA3 RPS6KB2 RPSA RPUSD2 RRAGB RRAS RREB1 RRM1 RRP15 RRP1B RRP8 RRS1 RSAD1 RSRC1 RSRC2 RSU1 RTN3 RUBCNL RUFY1 RUNDC3B RUVBL2 RWDD1 RXYLT1 RYBP RYR3 S100A11 S100A13 S100A2 S100A4 S100A5 S100PBP SACM1L SACS SAMD9 SASH3 SATB1 SAV1 SAYSD1 SCAMP5 SCAPER SCARF1 SCCPDH SCN2B SCN3B SCN7A SCN8A SCRG1 SCYL2 SCYL3 SDCBP SDF2L1 SDHB SDHD SEC11A SEC13 SEC23A SEC24A SEC24D SEC61A1 SEC61B SEC61G SEH1L SELL SELP SENP6 SENP7 SEPHS1 SERINC1 SERPINB8 SERPINB9 SERPINE1 SERPINH1 SESN1 SETD6 SETX SF3A1 SF3B4 SFN SFPQ SFXN1 SGCA SGCB SH2D2A SH2D3A SH3BP5 SH3GL2 SHC1 SHCBP1 SHLD2 SHOC2 SHTN1 SIAH1 SIDT2 SIGLEC9 SIM1 SIN3B SINHCAF SIRT2 SIRT3 SIVA1 SKIC3 SKIC8 SKP1 SLC12A5 SLC12A6 SLC14A2 SLC1A2 SLC1A3 SLC1A4 SLC25A1 SLC25A12 SLC25A13 SLC25A46 SLC26A2 SLC27A3 SLC29A3 SLC2A11 SLC2A4RG SLC31A1 SLC33A1 SLC35A3 SLC35B1 SLC35E2B SLC44A1 SLC48A1 SLC4A2 SLC4A3 SLC50A1 SLC5A1 SLC67A1 SLC67A2 SLC6A12 SLC6A9 SLC8A2 SLC9A1 SLC9A6 SLC9A8 SLCO2A1 SLCO3A1 SLIRP SLIT2 SLITRK2 SLK SMAD1 SMAD3 SMARCA5 SMARCC1 SMARCC2 SMARCE1 SMC2 SMC4 SMG5 SMNDC1 SMYD5 SNAP25 SNAP91 SNAPC2 SNCAIP SNF8 SNRPD1 SNRPF SNRPG SNUPN SNX11 SNX6 SOAT1 SON SORD SORL1 SOS1 SOX18 SOX5 SP140L SP3 SPAG4 SPAG7 SPARCL1 SPATA2 SPATA20 SPATA7 SPDEF SPINT1 SPOP SPP1 SPRING1 SPRY1 SPSB1 SPTBN5 SPTLC2 SRC SREBF1 SRF SRPRB SRR SRSF3 SSBP1 SSBP2 SSR1 SSR2 SSX7 ST6GALNAC2 ST7 STAP2 STAT1 STAT3 STAT6 STEAP1 STEAP4 STEEP1 STIL STIM1 STIMATE STK10 STK17B STK4 STRN3 STRN4 STX12 STX1A STX4 STXBP1 STXBP2 STXBP5L STYK1 STYXL1 SULF1 SULT4A1 SUPT20H SUPT7L SUPV3L1 SUSD4 SVEP1 SVIL SYK SYNC SYNGR3 SYP SYPL1 SYT17 SYT5 TAB2 TACSTD2 TADA3 TAF2 TAF4B TAF6L TAP1 TASOR TATDN2 TAX1BP1 TBC1D12 TBC1D16 TBC1D31 TBC1D8B TBK1 TBL1XR1 TBP TBPL1 TBR1 TBX1 TBX2 TBX5 TBXA2R TCEAL2 TCF3 TCN1 TCOF1 TCP1 TCP11L1 TCTA TCTN1 TDP1 TDRD7 TEK TENT5C TEP1 TERT TET3 TEX10 TEX14 TEX264 TF TFPI TFRC TGM2 THBD THBS2 THBS3 THNSL1 THYN1 TIA1 TIAL1 TIAM1 TICAM1 TIE1 TIMCC TIMM13 TIMM8B TIMP2 TINAGL1 TIPARP TIPIN TJAP1 TLCD3A TLE1 TLR5 TLR6 TLR7 TM2D1 TM6SF1 TM7SF2 TM9SF2 TM9SF4 TMA16 TMBIM6 TMC5 TMCC2 TMED2 TMED3 TMED5 TMED9 TMEM11 TMEM115 TMEM14A TMEM255A TMEM33 TMEM35A TMEM50A TMEM59 TMEM70 TMEM9B TMLHE TMPO TNC TNFAIP1 TNFAIP3 TNFRSF10B TNFRSF11B TNFSF14 TNMD TOLLIP TOM1L2 TOP2B TOR1B TP73 TPM1 TPMT TPP1 TPR TPRA1 TPRKB TPST2 TPX2 TRADD TRAF3IP2 TRAF4 TRAF6 TRAM2 TRANK1 TRAPPC14 TRAPPC6A TRAPPC8 TREM1 TREM2 TRIAP1 TRIM23 TRIM29 TRIM31 TRIM32 TRIM45 TRIM46 TRIM5 TRIM62 TRIM68 TRIM9 TRIP4 TRMT1 TRMT11 TRMT61B TROAP TRPM3 TRPV4 TSC22D2 TSC22D3 TSEN2 TSKS TSKU TSPAN15 TSPAN3 TSPAN31 TSPAN6 TSPAN8 TSPAN9 TSPYL1 TSR1 TST TTC12 TTC19 TTC22 TTC23 TTC33 TTC4 TTF2 TTLL3 TTLL4 TUBB TUBB4A TUBG1 TUBGCP2 TUBGCP4 TULP4 TUSC3 TVP23B TXLNA TXN TXNL4A TXNRD1 TXNRD2 TXNRD3 U2AF1 U2AF2 UAP1 UBA2 UBA3 UBE2A UBE2B UBE2D3 UBE2J1 UBE2L3 UBE2S UBE2W UBE4A UBFD1 UBP1 UBQLN2 UBR2 UBTD1 UBXN4 UCKL1 UFM1 UGGT1 UGGT2 ULK1 UNC93A UPB1 UPF1 UQCC1 UQCRH UQCRQ URM1 USB1 USF2 USP10 USP16 USP2 USP25 USP27X USP33 USP36 USP39 USP48 USP5 USP6NL USP7 USP9X UTP11 UTP14A UVRAG VAPB VASH1 VAV3 VCL VCPIP1 VDAC2 VGF VILL VNN1 VPS13D VPS37B VPS53 VRK1 VWA1 VWA8 WASHC3 WASHC4 WASHC5 WBP11 WBP4 WDR33 WDR43 WDR45 WDR55 WDR7 WDR77 WDR82 WDTC1 WFDC1 WFS1 WHR1 WIF1 WIPI1 WNT4 WRAP53 WSB2 XAF1 XK XPNPEP1 XPO1 XPO7 XPOT XRCC5 YARS1 YJU2 YRDC YTHDF2 YWHAB ZBED8 ZBP1 ZBTB3 ZBTB43 ZBTB44 ZBTB6 ZC3H14 ZC3H15 ZC3HAV1 ZDHHC6 ZFAND6 ZFHX2 ZFP2 ZFP64 ZFR2 ZKSCAN3 ZKSCAN8 ZMAT3 ZMIZ2 ZMPSTE24 ZMYM2 ZMYM3 ZMYM5 ZNF112 ZNF12 ZNF140 ZNF143 ZNF146 ZNF154 ZNF174 ZNF180 ZNF215 ZNF222 ZNF227 ZNF235 ZNF267 ZNF268 ZNF274 ZNF277 ZNF34 ZNF350 ZNF354A ZNF391 ZNF415 ZNF432 ZNF451 ZNF460 ZNF473 ZNF532 ZNF551 ZNF557 ZNF586 ZNF606 ZNF614 ZNF623 ZNF629 ZNF672 ZNF696 ZNF74 ZNF768 ZNF804A ZNF821 ZNF84 ZNHIT2 ZNHIT3 ZWILCH ZWINT ZXDC ZZEF1
